Gene lists read by software from the paper's tables and supplementary files (Rummagene). Names were converted to human gene symbols, whatever the organism studied; row order is not kept.

Genes (11): CEBPB, POU5F1, SPI1, NFIC, YY1, GATA1, GLI1, MEF2A, NANOG, SRF, POU1F1
Column: 1745-6150-3-24.nxml--TF
Caption: Thirteen regulators have been determined to significantly overlap the targets of WT1 (p ≤ 0.0**2**)  Transcription factors with significant target overlap to WT1GLI1MEF2ANFICE2FSRFPOU5F1YY1SPI1NANOGPOU1F1CEBPBGATA1T3R

Paper: PMC2464594
